Gene lists read by software from the paper's tables and supplementary files (Rummagene). Names were converted to human gene symbols, whatever the organism studied; row order is not kept.

Genes (9): C12orf57, C2, C3, C4A, C5, C6, C7, C9, PSMD1
Column: SC-016-D5SC01727K-s001.pdf-2-Atom

Genes (5): C2, C3, C4A, C5, PSMD1
Column: SC-016-D5SC01727K-s001.pdf-5-Atom_1

Genes (8): C12orf57, C2, C3, C4A, C5, C6, C9, SUPT20H
Column: SC-016-D5SC01727K-s001.pdf-5-Atom_2

Genes (8): C12orf57, C4A, C5, C6, C7, C9, PLAC8, SUPT20H
Column: SC-016-D5SC01727K-s001.pdf-9-Atom_1

Paper: PMC12142855
